Paper: PMC10529982
Source: Rummagene, which extracts columns of genes from supplementary tables. Genes are given as human symbols even where the study used another organism, and not in the table's order.

Column: v319.xml-Table_3-Gene_name
Genes (31): AATF, ACTBL2, ADGB, ARHGEF38, C8orf74, CRACDL, CTC1, DNAJA3, DNER, GBP6, GPRIN1, HEATR1, LAMP1, LCN10, MAPK8IP2, MYO15A, NUMA1, PRRT3, PTCH1, PXK, QSER1, RIMS1, SAGE1, SLC38A9, SNAI3, TKTL1, TMEM53, TRPV4, YY1AP1, ZNF415, ZNF862
